Paper: PMC11402918
Source: Rummagene, which extracts columns of genes from supplementary tables. Genes are given as human symbols even where the study used another organism, and not in the table's order.

Column: main.nxml-Table_2-Target; mmc1.docx-2-Target
Genes (5): ALB, AR, IL10, MDM2, ERBB2
